Source: Rummagene, which extracts columns of genes from supplementary tables. Genes are given as human symbols even where the study used another organism, and not in the table's order.

Genes (5): RET, TTN, SCN5A, SDHB, TP53
Column: mmc1.pdf-1-PKP2; mmc2.pdf-10-PKP2

Paper: PMC11919580
